Paper: PMC5316884 (part 2 of 3)
Gene lists read by software from the paper's tables and supplementary files (Rummagene). Names were converted to human gene symbols, whatever the organism studied; row order is not kept.

Column: ncomms14433-s3.xlsx-Table_S2C-Unnamed_39
Genes (1193): TMCO4, EXOSC10, GREB1, PLK3, HCRTR1, TRIP12, MYH10, COL4A6, SPATA6, TP53BP2, RBMXL3, TEX47, FERMT1, IL23R, PLCD1, KCTD18, EFCAB6, TOX, SPPL2C, KCNT2, COL17A1, DPP6, ZNF660, LCN15, ARHGAP30, TLNRD1, PPP1R3A, NSUN4, SLC19A1, PER3, SCYL1, EPS15, TAS2R50, GUCY2C, GNS, MROH8, TNFRSF11B, STON1-GTF2A1L, ACAN, SLC39A14, SVEP1, KIAA1614, CD207, MKI67, EFCAB13, EVPL, TRIM62, CAMK2D, TNFRSF14, PLEKHA6, PIGU, VASN, C19orf18, PCSK4, CLEC4C, COLGALT1, TPST2, ZNF598, PDZRN3, NPY4R, SF3B2, MLC1, MOV10L1, GPRIN2, SFPQ, NOC2L, PTPDC1, SIM2, HTR3A, TMEM109, RNF183, ACBD3, PBXIP1, CSTF3, MELK, IL2RB, MYO10, CD48, YIPF4, B4GALT3, IDUA, NGF, HNRNPU, PGLYRP2, C1orf159, TLN2, MCHR2, PEAR1, KIF14, MYH9, CEP85L, FSTL1, PLXNA2, CERS4, OR6Y1, SUCO, NIT2, IFI44L, TNS4, SPATA21, RNF149, HCLS1, ATF6, ITGB4, CIMAP2, DENND5A, VNN1, TRIM45, LCE1A, REG1B, CLCC1, SACK1B, KCNC4, RO60, GSTM2, SCGB1C1, PRUNE2, RASIP1, ADAT1, LAMB2, R3HCC1L, RYBP, ACSL1, TUBB4B, CATSPER4, MAP4, DIDO1, TNFRSF1A, CHIT1, ESRRB, MRTFA, ERCC6L2, ITPRIP, RDH10, TADA1, RSPH3, FRZB, KSR1, RPGRIP1, BABAM1, HADHA, SLC6A9, P2RX2, KCNIP4, ANK2, EIF2S3, SLC36A1, WDR86, FAM124B, UBR4, CELSR1, APOL3, OR10J1, KDR, CLCN6, HEATR1, NALF2, LINGO3, ARHGDIB, EPB41L4A, ZNF280C, PLIN3, FAT1, PTPN14, AKT3, GOLM1, RIPK2, MPHOSPH10, PTPRC, DHX37, PMF1, TEX38, GIMAP5, HOXD9, GALNT15, POT1, CYP1B1, COL22A1, EPHA8, RBM14, PCMT1, CCDC27, ZFP90, EPCAM, INAVA, IQSEC1, UEVLD, SLC26A9, GPRIN3, KLHDC7A, IGFN1, AKT1, TMPRSS13, CA3, RNF207, ANGPTL7, SELENOO, SCAPER, TPR, TRNT1, TARBP1, HEXD, OR52N1, WNT4, TUSC1, B4GALNT3, FAABTP, SYNGAP1, KHDC1L, SLC2A1, OGG1, FSTL5, ECHS1, DNAH12, FOXRED2, AOC3, SYTL2, CRACD, MYBPH, DAB1, CLEC12A, USP24, B3GNT6, MEF2D, PIWIL3, PLA2G2D, PHF21A, SMARCB1, OLFML2B, GGH, MCM5, TTC13, ITPR2, DNAH14, SBNO2, KIAA0232, DNMT3A, GGT5, B4GAT1, LOXL2, KAZN, APOL4, EDC4, ANKDD1A, ZSCAN18, GANC, ZNF473, IK, TFCP2L1, KMO, ATXN7L2, KIFC2, CAMK1G, DNAH11, PLXNB2, PLSCR2, VWA3A, TRMT11, LRP8, CIT, PIGR, SLC12A2, CDH17, SRSF4, CLMN, CNN2, AIRE, ERICH3, LAMA3, ITGAE, SERPINB6, TMEM208, MYH1, EEF2, ZYG11B, ZCCHC14, FIG4, HUWE1, SKA3, MIDEAS, C21orf58, MBTD1, SMPD1, SH3RF1, SMC4, PTPRQ, ERO1B, HAUS5, FLG2, NMU, HOXB1, TAF1C, OR5H2, BPTF, ZNF536, ZBTB9, PPP2R1B, YEATS2, TESC, ANKS6, ADGRE5, TBC1D5, SYN2, MARCHF10, GARIN1A, CMYA5, SERPINB9, XIRP1, CELSR3, TRIM60, TACC2, ANXA9, ANO7, LIMD2, SCARF2, RPS6KL1, XYLB, SYPL1, NEK10, ESCO1, PLA2G4D, TNFRSF11A, CDV3, LCE4A, NDUFA9, PPP2R5A, GNRH2, AUTS2, PIK3C2G, BCORL1, DYRK4, ANKRD1, TTLL1, SYNE2, TYRO3, FASTKD4, EPHB2, KIF15, MINDY4, CACNA2D4, ZNF514, HAPLN2, TNN, HNF1A, TAS2R20, MYO1F, NHSL3, KANK4, SMC1B, NDE1, MLXIP, HPS4, DNAH6, PASD1, SLC4A8, MRRF, CLEC2B, PLCH2, CCDC50, TSLIG3C, MROH7, TTLL8, TRIM58, AKR1E2, IARS1, BMPR2, EZH1, SLC6A5, GLRX2, PLA2G4B, HLA-DQA1, ERBB4, PIP5K1B, CDC42BPA, TAF5L, ASPN, TMF1, KCNQ4, VWCE, C1QTNF6, TOPORS, ERAS, ZBED4, OR11H6, PLCZ1, TTF2, IFI27, PSD3, POU4F2, LRRFIP2, C1QTNF3, CHRNA7, PSMD3, GAP43, BNIP2, TMEM245, ATP13A2, RAB36, SEC24A, TXNDC11, DENND2B, PLA2R1, GRIN3B, SPATS2, JMY, SPHKAP, C10orf71, SUPT16H, ADAM29, ATP6V1A, HIC2, TBC1D13, MUC4, MTFP1, KRT85, POLR2A, ANKRD24, ZFP69B, DYNLT5, ZNF18, MYSM1, RAP1GAP, PARP1, PAPOLB, MPRIP, B4GALNT1, MYOM3, CHST11, CENPE, CHD1L, PLA2G4E, ZNF681, SLFN14, C2orf76, CD6, PTGFRN, ASPSCR1, KRT78, GLIS1, BARD1, PLEC, NUP210, TIMELESS, OTUD4, BAIAP3, BBS2, B3GALNT2, OPRD1, GCNT2, GFI1, SUN1, PCP4, TNKS, MGP, SPTA1, LDLRAD2, PCYOX1, ARHGAP35, GRIK3, OLIG2, GABRG3, LILRB4, TSPAN10, TECPR2, CRYBB3, SLC25A18, LYSMD3, FES, RGS7, CEP350, RIBC2, ENC1, SYT15, DNAH9, DNMBP, MRPS30, PEAK3, PLA2G2C, TOGARAM2, SEMA4A, CEMIP, MIA2, AMPD1, CNDP1, HR, VPS13C, PRKCA, LEF1, WBP1L, ZNF177, CABP7, SLF1, OR4A16, FAM133A, DLEC1, ABCC5, MNMIP1, NWD1, CPN1, ZSCAN1, TBCD, GTF2A1L, ARMH3, N4BP2, TDRD10, MYLK, GLI2, UBTF, TGM5, PZP, PATJ, L2HGDH, PTGES3L, STK40, TPSG1, GBGT1, MSH3, APBA3, FZD8, CSMD3, FMN2, OR2C1, CARD10, C1orf35, HLA-DQB1, RGL3, CCDC18, MAGEF1, ARHGEF17, GPR153, FBXO42, KLF4, WDR18, ARRDC1, SLC4A3, NFIA, LRIT2, NUP160, TAS1R1, DCAF15, PLA2G2F, WDR47, CSK, TAS2R42, CYP4B1, RBBP6, SLC7A11, RIMS2, BPIFC, TEX35, H2BW2, MCOLN1, EVA1A, NOTCH1, B4GALT2, CNTN6, FAM114A1, EHMT1, PKHD1, ANKRD65, MAGI1, ZNF395, ISOC2, CNOT10, FAM178B, CACNA1S, MAVS, YTHDC2, LURAP1, MYH6, TAF1L, IMP4, SALL3, PIK3R3, WDR3, FLOT2, HEY2, HDAC10, ZNF683, TYK2, UPF1, TMEM231, MIER1, OR14I1, CFAP74, CLDN23, MYOM2, PRMT8, URI1, TLR7, CSRNP1, XKRX, LRP1B, NEK8, OR4L1, HIVEP3, ATF7IP, ELAVL2, KDM5C, WBP2NL, HHIPL1, SPINK5, PCDHGA3, TTC27, GSX2, VWA5B1, CRYBG3, TLE5, CNOT12, KLK5, PADI2, HOGA1, FZD5, HOOK2, LNP1, CCDC142, RAI1, OR6F1, HELZ2, ARFGAP3, ALMS1, SEH1L, ARHGEF11, A2ML1, FAM151A, DOP1B, PODXL, LARGE1, MMEL1, KIDINS220, OR10A7, GNG4, BTBD10, FSD1, PKN2, F5, MMS22L, SLFNL1, TTC22, DMRT1, CTNNA2, ARSD, AKAP9, TRIO, ZNF787, PI4KB, FAM135B, TNFAIP3, LRRN2, CNTN5, SNAPC4, HAGH, PCBP4, HYCC1, ITGA10, FZD1, RAPGEF3, MCM8, DHDDS, NAT14, TUBGCP6, CREBBP, CHD4, KNDC1, CCR3, PIK3CA, FA2H, MIA3, SLC5A4, BRAT1, COG6, ZC3H6, ZXDC, ATP2B2, DISP3, SORCS2, ZFHX3, CNTN4, MKNK1, PDE2A, OBSL1, ASPM, SLC7A14, PPCS, ZBTB33, LAPTM4B, FAM120C, FMO1, FUBP1, MLPH, PLXND1, WDSUB1, NID1, PTCH1, ADAM11, TUBB1, HRC, SP110, PRKRA, PKNOX2, CELSR2, TMEM62, RNF213, LAMB1, SHANK3, KRT1, PTCHD1, FGF6, PIK3R1, KDELR3, DLGAP5, PANK4, ADAM12, ILDR1, RBP1, KCNN3, RMND1, RAPGEF4, ZNF626, TENM1, PLIN4, AKAP12, CYBA, CCDC116, KCNH1, MTF2, TSPAN18, AP1G1, GXYLT1, RASSF7, TPI1, TRIM71, TIAM2, SPOCD1, MYO16, SERINC2, GADD45B, AREL1, WFS1, ORC1, ATOSA, MAP3K6, SLC12A5, OR52B6, KNTC1, PUM1, TFIP11, DDN, KIF26A, MAD2L2, TOPBP1, TRIOBP, AK2, PAK4, TSPOAP1, CLEC2D, RTL3, FSIP2, ENAM, RGSL1, LGALS8, VLDLR, ZNF816, CSF1, XDH, NAA15, STAT6, TECPR1, CAMKK2, FBXW12, GORAB, CEMIP2, NCKAP1, CLEC1B, BEST4, NECTIN1, MEGF6, VIT, ARPP21, EPB41, COL7A1, CDC42EP1, USP40, ART1, MIB2, FOXM1, OR10T2, DISP1, TMEM119, SLC1A7, CRYBG2, CLEC17A, BMAL2, NF2, EMC1, PGM1, CTBS, AGRN, NOP9, ENTREP1, PPM1F, ZDHHC12, SCRIB, PDE4DIP, FNDC1, ARSA, SEMA3C, LEPR, EIF3G, CDHR2, MACF1, ELOVL3, TTF1, PADI1, MEGF11, COA7, SLITRK4, CEP164, ZNF708, AGAP2, MDN1, ADAD2, AOAH, CAMTA1, CFAP65, ZNF141, SETX, RADIL, TLCD3A, AWAT2, PELP1, TANC2, ADD3, SGIP1, CAB39, DLEU7, ALDH4A1, TENT5B, ALPK2, LRRC4B, SUN2, PSME4, SYNGR1, NOVA1, SLC9C2, TRAF7, KCTD3, FBXO7, GCKR, TNC, PDHX, CHD5, TTC14, TSPO, APOL5, CFAP57, TATDN2, HAGHL, ABCA3, CR1, MADCAM1, CD1E, KRT19, THOC1, ADAM23, ITK, ZAN, PLEKHG6, FOXF1, FAT2, AP1S1, INSR, OR5AN1, FLVCR1, DCP1B, XIRP2, KMT2D, ESPNL, IDO2, SEMA6C, WDR36, RIMS1, EPDR1, SLC66A1, NSL1, NTAQ1, NUP88, CIC, MRPL54, PTK7, AGT, ZNF471, VANGL1, LMBRD2, VSIR, TRIM65, HSF1, NFATC2IP, ASPRV1, OBSCN, EYA4, TMC2, PREP, CR2, GNPAT, CRYGA, CENPL, LRSAM1, CREB3, OLFML2A, GBP6, MAST2, FIP1L1, PALM3, PIEZO1, PSAPL1, COL18A1, KIF21B, LRCH2, ADAM22, ZNF79, NIN, TTBK2, BRWD3, CHIA, ACTN2, SAMM50, FRMD6, SUPT6H, ZNF142, HK3, INPP5E, KIAA2012, PSMB4, ADAMTS1, KRT4, NCSTN, TTC9, RINL, SACK1F, MYH14, LHX4, MAPK11, ENPP7, TMEM201, DNAI4, PDCD10, WDR89, RUNX3, NADK, TMEM184A, LMF2, EP300, MYO15A, ELAPOR1, TAS1R2, CAPN7, FAM20C, JAG2, KCNMB2, BRCA1, LAD1, PTGS1, BAAT, CTBP2, COMMD2, PRMT6, CAPN10, NDST4, EPRS1, RPL19, COQ4, COL5A1, ATRAID, OR13G1, ALCAM, PM20D1, C1orf174, EMC7, SH2D5, BSN, SHROOM4, TIGD7, STIL, MSGN1, COL16A1, A1CF, TSPAN4, ELOA, GPR75, ATIC, PCDH12, ADO, PEAK1, MAMDC4, SPTAN1, CASZ1, CPXM2, RHBG, TGFBR2, OR10Z1, HMGCR, MIER3, MARCHF7, RERE, HAP1, LYST, AQP2, LUZP1, ACER1, THOC2, ZNF641, MYO18B, ZFP62, CCNL1, APOBEC3H, NPC1, ERCC8, TSHZ1, EXO1, H2AZ2, OR2B11, THOC5, EXOC3L1, SAMD11, GFM1, CSN1S1, NAXE, TSC2, CAPN9, ATP7B, HSPG2, TXLNB, SOHLH1, OR10R2, CDX2, ESPL1, MAP3K4, SLC12A7, FRMPD2, SLC2A10, GPR158, GALNT1, EDA2R, TEP1, GTSE1, ROBO1, OPN4, USH2A, TXNDC5, SMO, RESP18, VAV1, ACAP3, SLK, HRNR, PTCH2, SPATA3, KRT18, ITGAV, GTF2IRD1, ADAMTS6, ADCK5, ADAMTS18, MTCH2, HELLS, ARID2, TIAM1, SPATA1, PFKL, TMEM63A, GBX2, THSD7A, WNK1, FAM8A1, TMEM278, TMEM190, TMIE, HYAL4, CCDC66, IQSEC3, SMTN, CNTN2, CEACAM1, LRRC7, BAIAP2L2, TEKTIP1, IQCK, USP36, APOL6, CFH, TBXT, OR11L1, BNIPL, CEP85, HTRA2, BLTP3A, MEX3C, PRKCQ, EBNA1BP2, FBN3, CRACDL, WDR33, TAPBP, ZNF469, FHAD1, OR2T4, CAPN2, LAMC2, WDR44, MUC17, TNRC6B, TTN, MUC2, TRANK1, ZSCAN4, FRMPD4, ATXN3, SHOC1, JAK1, CD5L, MAN2B1, WDFY3, LRRIQ3, TCL1B, EYS, UPF3B, NES, DCANP1, PKDCC, DISC1, EXOSC4, NAPG, ARHGEF16, ZFYVE19, ASCC2, PLEKHN1, MUC16, ANKLE1, ZNRF4, OLFM2, RAET1E, SLC22A9, FBLN1, RPS6KA2, TNS1, POU4F1, PRSS27, TRAK1, ATP10B, GEN1, SLC22A14, FAM110D, PABPC1, SMPDL3B, KCNJ12, ZFR2, VRTN, CAPN11, ROS1, ING5, FCER2, PFKM, FSCB, WNT2B, TDRD5, ANGPT4, PCM1, HS1BP3, PTGES2, MAP3K21, NFKBIZ, BBS10, CMPK1, MAP3K1, ZCWPW2, MSLN, ZNF777, STXBP2, CECR2, VAX2, FCER1A, TRIM24, DOK7, DDHD1, CSMD2, DNHD1, CDCP2, FGL2, COL1A1, SIPA1L2, CAVIN3, PLXNA4

Column: ncomms14433-s3.xlsx-Table_S2C-Unnamed_51
Genes (1195): TRAK1, TNKS, HOXB7, POU4F2, NFIA, STIL, PLXND1, MMS22L, CAVIN3, HOOK2, MSLN, TMEM278, NUP88, POLR2A, COL16A1, RPS6KL1, NOVA1, COL1A1, CRACD, MINDY4, SMTN, HSPG2, MAVS, CDV3, OR10J1, MMEL1, CECR2, DENND5A, SGIP1, PCBP4, WDR86, CEP85, MYOM2, SPTAN1, EPB41L4A, COL4A6, HLA-DQB1, GREB1, ELAPOR1, PPP1R3A, RNF207, CACNA1S, AWAT2, MYO18B, SPATA3, CAMK2D, DHX37, FAM133A, CNTN6, TGM5, B4GALT2, PCYOX1, TMF1, BLTP3A, CHD4, ALPK2, CRYBG2, PIGR, OR11H6, TSPO, TUBB1, EFCAB13, PCDH12, NGF, TTF2, MLC1, NSL1, KRT85, KCNN3, PCSK4, ARPP21, VLDLR, WBP2NL, MUC2, EHMT1, PLCH2, PGLYRP2, OR2T4, FAM151A, PLEKHA6, MUC16, MYO1F, TBC1D5, TTF1, ENPP7, TRANK1, KRT78, DPP6, HELLS, BABAM1, GPRIN3, TAS2R42, LARGE1, ERAS, RNF213, PHF21A, COL22A1, SIPA1L2, A2ML1, UBR4, CCDC18, OR5H2, TMEM190, RGS7, FSTL5, RPS6KA2, MYLK, MCHR2, OR4A16, ADAMTS18, ATP7B, C2orf76, IQCJ-SCHIP1, CMPK1, GPR153, LRRFIP2, HEXD, TRAF7, CLEC17A, LINGO3, KCNIP4, TIAM1, RESP18, EVPL, HMGCR, GRIN3B, TACC2, ITGB4, SLC7A14, PIK3C2G, DNMT3A, ACER1, TEX35, LAMB1, TPSG1, KIDINS220, LNP1, EIF2S3, LGALS8, TNS1, HEY2, SPHKAP, DISP3, PLA2G2D, WDFY3, FSIP2, TSPOAP1, OLFML2A, LAPTM4B, TMEM245, BRAT1, ACTN2, AKT3, PZP, KRT19, SLC25A18, ORC1, HCRTR1, OR6F1, H2AZ2, LAMB2, LRCH2, B3GALNT2, MAP4, CEACAM1, RYBP, DNHD1, PEAK3, EPS15, RGL3, VANGL1, TECPR2, TAS2R20, COL5A1, TENT5B, CPXM2, BRCA1, B4GALT3, ABCC5, CYP1B1, COL18A1, OR14I1, SLC66A1, ZNF473, AKAP12, LCE4A, TMEM184A, TECPR1, CATSPER4, PSMD3, PLA2G2C, TSPAN4, SLC1A7, FOXF1, GBGT1, ISOC2, PTGFRN, SHROOM4, H2BW2, VRTN, TRIM71, SMARCB1, MAGEF1, ZFP90, ZXDC, XKRX, BNIPL, ARHGEF11, DCAF15, USP24, RAB36, XYLB, YEATS2, NUP160, PLIN3, SLFNL1, TAS2R50, CNDP1, ANKRD1, AKR1E2, SYNGAP1, PLEKHG6, FOXRED2, FBXO7, ZNF79, OBSL1, SEMA3C, MAST2, ERCC6L2, HLA-DQA1, PATJ, NECTIN1, FASTKD4, VAV1, FAT2, ADAMTS1, TRIM45, FLG2, JMY, FCER1A, RTL3, CNTN4, SERPINB9, GLRX2, SOHLH1, TADA1, IL23R, KDR, ZNF536, CEMIP, TNRC6B, ANKS6, CENPE, MEGF11, CSF1, MCM5, CCR3, CLDN23, RIBC2, PTCHD1, VSIR, ZSCAN1, RAI1, CTBS, MTFP1, GNRH2, RGSL1, HDAC10, THOC5, DACH1, MAN2B1, CHIT1, RINL, TLN2, ELOVL3, GSX2, SCYL1, ZNF598, BBS2, DYNLT5, EBNA1BP2, PKDCC, CNOT12, CEP85L, RNF183, ZBTB33, HNF1A, RHBG, USP40, PADI2, PODXL, CNOT10, SMO, EPB41, PIWIL3, NPC1, SLC6A5, SBNO2, SF3B2, SACK1B, MYH1, SYNGR1, ALDH4A1, HAPLN2, KLHDC7A, ZNF683, OR5AN1, BCORL1, DDHD1, CIMAP2, PRSS27, MYO16, ZCWPW2, GALNT15, IQCK, PLCD1, TSPAN10, ESCO1, INPP5E, MEX3C, FAM178B, ADAM22, LMF2, KCNMB2, PLSCR2, ITGAE, GTSE1, ELOA, ZNF18, REG1B, ABCA3, SLFN14, HAUS5, TYRO3, PM20D1, GUCY2C, SLC22A9, PRMT8, ELAVL2, ASPRV1, CASZ1, TNFRSF11A, LUZP1, PEAR1, SUN2, TXNDC11, TANC2, ERCC8, INAVA, LEF1, TMC2, SKA3, TSPAN18, TTN, EPPK1, LRRN2, NAA15, GBX2, CD48, MIA3, SYT15, PMF1, ATP2B2, NALF2, MEGF6, PLK3, ZNF471, TNFRSF1A, MAP3K1, DOP1B, TRIM62, AP1S1, ARHGEF17, ATXN3, HRNR, ANKRD65, APOL5, PI4KB, THOC1, PLA2G2F, KRT18, CSRNP1, DNAH11, WDR33, N4BP2, FOXM1, BPTF, ACAP3, TBC1D13, SLC12A5, OPN4, THSD7A, PRKCQ, OR10R2, COG6, TNFAIP3, PADI1, PTPDC1, MYSM1, PCDHGA3, TFCP2L1, GRIK3, WNK1, POU4F1, PTPRQ, FBXO42, SERINC2, XIRP2, FRMPD4, CAMKK2, FAT1, DNAI4, NUP210, AK2, LOXL2, PIK3CA, NOP9, MAP3K6, OR4L1, DAB1, HRC, BSN, TIGD7, LRP8, RIPK2, FES, TMEM109, KCNC4, SUPT16H, PTCH1, URI1, TXNDC5, CTNNA2, ZNRF4, MPHOSPH10, ROS1, DIDO1, RIMS2, XDH, SLC6A9, DNAH14, FAABTP, ZNF559-ZNF177, ZNF141, SYPL1, CDC42EP1, TAPBP, NHSL3, BBS10, ACBD3, TAS1R2, C10orf71, EXOSC10, HIC2, HHIPL1, ZNF514, ARMH3, RSPH3, NOTCH1, THOC2, AOC3, MYO10, HEATR1, FLOT2, SALL3, MSGN1, KRT1, CRYGA, MKNK1, TBXT, TDRD10, DLEU7, ADO, TPI1, TMEM231, MYOM3, NID1, OLIG2, ARHGAP35, CFAP65, MYH14, BMPR2, MROH7, MUC4, SMC4, TLNRD1, TTC13, FMO1, CFH, OLFML2B, CD207, LRIT2, TRIM60, MKI67, HTR3A, A1CF, CAPN11, COL17A1, DHDDS, CAPN2, SP110, UPF3B, CFAP74, HAP1, ZNF229, SLK, PIEZO1, LRRC7, USH2A, ANKDD1A, PPM1F, AGRN, SMC1B, KIAA0232, PRKRA, MRTFA, RPL19, TNS4, ZBTB9, ZNF660, FAM120C, EYS, FIG4, WDR18, TRNT1, NADK, PARP1, OR2C1, MACF1, CEP350, WDR36, VNN1, CHD5, USP36, PPP2R5A, WDR44, GBP6, MICAL2, ADAM12, CLEC12A, ATIC, FZD8, LILRB4, ADAM23, EP300, SPATA1, CHIA, TAF5L, SLC12A7, ZCCHC14, NFKBIZ, HS1BP3, PPCS, ARHGDIB, OR52N1, CDHR2, ZFHX3, HCLS1, NFATC2IP, SPPL2C, NDE1, SEMA4A, BTBD10, LDLRAD2, GDF2, ASB3, IARS1, TARBP1, PREP, ZSCAN4, PKHD1, TDRD5, SLC36A1, YTHDC2, ROBO1, DLGAP5, SLC26A9, GFM1, HAGH, ZNF708, SHOC1, CELSR2, BAAT, ITGAV, PLA2G4B, RDH10, HNRNPU, OR10Z1, PIK3R1, SLC2A1, NAPG, ITPRIP, MRRF, VPS13C, CIC, STK40, XIRP1, NMU, FZD1, TMEM208, LIMD2, HAGHL, AQP2, TAF1L, YIPF4, MUC17, AP1G1, ESPNL, ATRAID, CERS4, FRZB, TSC2, FAM135B, COA7, IQSEC3, CYP4B1, ASCC2, ATOSA, CAPN9, HUWE1, SERPINB6, ZFYVE19, TMPRSS13, KANK4, TOGARAM2, TNFRSF11B, LAD1, FERMT1, GGH, GLIS1, TMEM63A, PDHX, NAXE, BARD1, SPINK5, WNT4, AUTS2, WDR89, LCN15, DISC1, APOBEC3H, ECHS1, SACK1F, ERBB4, EXO1, TMCO4, EVA1A, ING5, DDN, PFKM, ZNF626, PSMB4, KCNT2, CCDC142, FSCB, SAMM50, RBP1, BAIAP2L2, SLC4A3, OPRD1, ESPL1, TOPBP1, SLC39A14, PTPRC, ITGA10, IFI27, TLE5, EMC1, MTF2, VWA5B1, SEC24A, KCTD3, RUNX3, SH2D5, OR10T2, ASPM, DYRK4, EDA2R, PRMT6, ENC1, UEVLD, LRRIQ3, CABP7, ADAT1, KCNQ4, RBMXL3, AKT1, PDE2A, SPATA21, CIT, TRIP12, SEH1L, ILDR1, PLA2R1, F5, VWA3A, ZNF681, LYSMD3, CRYBB3, IGFN1, TMEM201, ADCK5, TUBGCP6, ZNF142, SHANK3, WDSUB1, CD6, ITK, CPN1, ADD3, PSAPL1, SYN2, SMPD1, FZD5, RADIL, OLFM2, ANGPT4, TMIE, ARSA, GTF2A1L, OR52B6, GXYLT1, SEMA6C, PDZRN3, C21orf58, EIF3G, ANKLE1, OR2B11, ENTREP1, PER3, GNG4, ZAN, HOGA1, FRMD6, PAPOLB, LRSAM1, TBCD, CREBBP, MELK, LMBRD2, WFS1, AREL1, DNAH12, KDM5C, GANC, TRIO, FSTL1, RNF149, MIB2, KDELR3, NTAQ1, KCNJ12, OR6Y1, TATDN2, ZFP69B, CYBA, SCRIB, FHAD1, WNT2B, ATP10B, CLEC2D, PCP4, EXOC3L1, ZFR2, STON1-GTF2A1L, ARHGEF16, ARFGAP3, CTBP2, PTK7, IK, APOL3, JAG2, C1QTNF6, VWCE, MYO15A, DCANP1, TRIM65, MYH6, MGP, IMP4, TTLL1, FAM114A1, NDST4, FRMPD2, CDH17, HOXD9, PDE4DIP, ADAMTS6, KMO, RERE, CD1E, VAX2, EMC7, KIF14, NAT14, ZNF816, RBBP6, ANO7, KAZN, EYA4, EPHA8, NCKAP1, ANK2, FBLN1, TEX38, GGT5, CNN2, CARD10, PUM1, SAMD11, CSK, TMEM62, SPTA1, DCP1B, RPGRIP1, CSMD2, MSH3, GORAB, LHX4, GEN1, SLC22A14, CLEC4C, PANK4, CLMN, NEK8, ARID2, SUCO, SLF1, CCDC50, NES, RBM14, ATXN7L2, ERO1B, PAK4, RMND1, CAPN10, OR10X1, AGAP2, SCGB1C1, GNS, CLEC1B, OR13G1, SH3RF1, PLIN4, MAP3K4, AOAH, MLXIP, PLXNA4, LAMA3, SUPT6H, SFPQ, GNPAT, GPR158, MPRIP, FAM20C, WBP1L, HOXB1, CCL18, MLPH, HPS4, KLF4, INSR, L2HGDH, GIMAP5, PTGES2, TIMELESS, TLR7, FCER2, EPCAM, PTGES3L, CLCN6, AIRE, MYH10, RAPGEF3, ANXA9, CFAP57, MCM8, DMRT1, GPRIN2, ATP6V1A, RAP1GAP, PLA2G4E, TLCD3A, MROH8, BMAL2, MCOLN1, APBA3, POT1, DNAH6, ZNF777, EXOSC4, TGFBR2, MOV10L1, TENM1, IDUA, MDN1, NF2, TFIP11, GOLM1, FGF6, GADD45B, CELSR1, TUBB4B, CLCC1, SETX, NWD1, FAM124B, TCL1B, NEK10, MNMIP1, PKN2, ASPN, CELSR3, MIER3, GAP43, BEST4, PTPN14, SLC7A11, MRPL54, FSD1, PGM1, KIFC2, TPR, ERICH3, LRP1B, TEX47, RO60, TEKTIP1, C1orf174, SVEP1, DOK7, KRT4, OBSCN, ADAM29, B3GNT6, SLC9C2, CCNL1, HYCC1, FA2H, CLEC2B, GLI2, ATP13A2, PLA2G4D, JAK1, COL7A1, RIMS1, CRYBG3, LEPR, CHST11, AMPD1, TTC9, DLEC1, B4GALNT1, MAPK11, PTGS1, WDR3, SPOCD1, PCM1, GCNT2, KSR1, KIF26A, TTC22, BRWD3, ITPR2, APOL4, ESRRB, PIP5K1B, MIA2, SLC19A1, PLXNA2, ENAM, RAET1E, R3HCC1L, MAMDC4, TOX, MTCH2, TRIOBP, CSMD3, GABRG3, LAMC2, ANKRD24, PKNOX2, SLC5A4, SLITRK4, ACSL1, GCKR, CAMTA1, TYK2, COQ4, EPHB2, MYBPH, OR10A7, KLK5, SYTL2, TEP1, TUSC1, CREB3, SYNE2, CR1, TAS1R1, HOMEZ, SLC4A8, TOPORS, CCDC27, NDUFA9, ARHGAP30, DNAH9, HIVEP3, ARRDC1, FBXW12, PABPC1, EEF2, MAGI1, GSTM2, C1orf159, B4GALNT3, ACAN, ALMS1, CAMK1G, PRKCA, EZH1, SCARF2, NIT2, ASPSCR1, TNC, TPST2, ADAD2, ARSD, RASSF7, MADCAM1, LRRC4B, PALM2AKAP2, TRMT11, IQSEC1, ANGPTL7, AGT, STXBP2, TSLIG3C, CDC42BPA, COLGALT1, ZNF641, MIDEAS, CACNA2D4, PDCD10, P2RX2, DENND2B, SMPDL3B, PLEC, CRACDL, SPATS2, GALNT1, COMMD2, SORCS2, SRSF4, FBN3, OTUD4, IFI44L, PIGU, UPF1, HTRA2, IL2RB, CAPN7, TNFRSF14, FMN2, CENPL, OGG1, KNTC1, LURAP1, CHD1L, DNMBP, SLC12A2, NSUN4, SRXN1, GPR75, TXLNB, IDO2, KCNH1, CSTF3, PSD3, MYH9, ATF6, CAB39, PALM3, PRUNE2, HADHA, EFCAB6, EPRS1, CMYA5, C1QTNF3, PIK3R3, RAPGEF4, TRIM58, VIT, PSME4, FNDC1, ZNF280C, C1orf35, FAM8A1, CDX2, PELP1, KCTD18, SLC2A10, CEMIP2, KIF21B, MBTD1, WDR47, OR11L1, ZC3H6, ADAM11, TSHZ1, ART1, CD5L, TNN, HK3, FGL2, KIAA1614, ZYG11B, CHRNA7, KIF15, SPATA6, TTLL8, UBTF, PCMT1, PFKL, TESC, TRIM24, STAT6, PTCH2, ZNF395, HSF1, FUBP1, ATF7IP, CCDC66, LCE1A, FLVCR1, MAD2L2, LYST, HR, CR2, TAF1C, ACACA, MEF2D, GFI1, NOC2L, ZNF787, ZFP62, HYAL4, EPDR1, ZNF469, SNAPC4, APOL6, GTF2IRD1, TP53BP2, FIP1L1, TIAM2, PLEKHN1, NIN, BNIP2, C19orf18, CCDC116, SUN1, CNTN5, MRPS30, ZDHHC12, BAIAP3, PBXIP1, PLCZ1, BPIFC, TTC27, ZBED4, CEP164, RASIP1, FAM110D, SCAPER, AKAP9, ZSCAN18, TTBK2, MIER1, VASN, SIM2, CNTN2, CA3, CSN1S1, KNDC1, EDC4, PPP2R1B, CDCP2, NCSTN, PASD1, GARIN1A, DISP1, TMEM119, TTC14, ALCAM, PLXNB2

Column: ncomms14433-s3.xlsx-Table_S2C-Unnamed_120
Genes (10): ETV6, TFE3, EHF, PACS1, TMCC1, ALK, RET, RBMS1, GEMIN2, BRAF

Column: ncomms14433-s3.xlsx-Table_S2D-Unnamed_1
Genes (1157): PRSS22, UPF3B, XKRX, ITFG2, C19orf18, PIGV, SLCO4C1, BMPER, ARHGAP11A, TTBK2, RPGR, KCNMB2, ADARB2, ZNF18, PLXNA4, PLG, ZNF264, U2AF2, CHGA, MYO10, ERBB3, IRX6, OR8G5, MYH1, OR10T2, ANAPC4, TAS1R1, XPO4, NUDT16L1, MBD1, STKLD1, KIAA1614, KDM5C, FOXE1, SLX4, CACNA1I, CCPG1, MYOF, TNFAIP3, ATP6V1G1, PTPRZ1, CREBBP, HELLS, N4BP1, PRAG1, THSD7A, TRAK1, POLA2, ELK3, SRXN1, TGIF1, SCAPER, AK5, MBTD1, OSGIN1, CHRNG, KERA, GRK6, NDOR1, FRMD4B, PSMC3IP, UTP18, TNKS2, EZH1, SALL2, JAK3, ACOT6, ATPAF1, CLEC17A, NDST2, SEMA4A, ORAI1, CPNE4, MUC3A, CR2, PTK7, OR2T8, APLP2, ARPP21, SORCS1, DMAC2L, HYCC1, JMJD1C, KNTC1, LRRIQ3, AKAP9, ANGPT4, CP, ZNF514, OR10A7, CFAP221, ARHGEF12, CTNND2, KRTAP9-9, HGF, CCDC142, CRYBG2, TRIML1, ECM2, CCDC83, FADS6, PLIN4, SYNPR, MPDZ, C2orf76, GRWD1, NUDT13, BBS12, MUC17, C1QTNF3, ANGPTL2, KRTAP4-5, ACACA, ZSCAN4, CAB39, MAGEF1, ATF6, PTEN, LRRC61, HNRNPU, C2orf78, NES, TMEM174, ECHDC3, EP300, LEPR, SHROOM4, SBSN, SYNPO, SMG6, FSTL5, SLC36A1, SDK2, PRRC2A, ADGB, GTF2IRD1, MYO9A, TRNT1, GRIK3, HNRNPK, ARRDC4, PRNP, ASTN1, HAL, RBM26, ANKRD13D, TONSL, PPP4R4, TMEM62, TSPAN4, CRYGA, PCDHB7, APBA3, KMT2E, PPP2R5A, CHD4, OBSCN, SLC26A9, BBS2, PRKCQ, HAPLN2, KRTAP9-4, TBC1D5, CTBP2, PRSS55, MYO15A, TRIM60, MYCBP2, TOR2A, UNC93A, IQCK, NPHP4, NR4A1, EVA1A, FGFBP3, COBL, ARHGDIB, FAM120C, ZNF579, PKNOX2, OR2M2, NDE1, SEZ6, COL4A1, CCDC78, ZNF81, RPS6KA4, CEMIP, NCOA7, COL5A1, CACNA1F, PIWIL2, KCNIP4, TMEM161B, SLITRK1, BCL3, PARVA, TOR1AIP2, CMAS, PAN3, ZNF703, MUC5B, KIF15, ZNF660, MAPK8IP1, FAT2, PPM1E, JCAD, CNOT12, CREB3, NBEAL2, EME2, HSF1, MICAL2, ANK2, NAPG, DSN1, OPN3, SLC7A2, ZFR2, EPPK1, FOXN2, LCE1A, OSGEPL1, GNAQ, A2ML1, RCCD1, POP1, GAREM1, RIMS2, NHLRC3, CPXM2, ZXDC, PCYOX1, NIPAL4, ZNF497, NLRP4, NEK8, XPNPEP3, JAG2, RUNDC3A, GSDME, ATP5F1A, SLC28A2, WDR87, IPO4, TASOR, PELI3, U2AF1, RUFY3, CACNA1B, HSDL2, HIC1, BAZ2B, SYPL1, ZC3H3, ABTB1, NRDE2, TIGD7, RPS3, FAM47A, MLPH, CHCHD10, UGT3A1, PRRT3, LOXL3, BZW1, HUWE1, ICE1, ADH6, MOSMO, RAB29, OTOL1, POLR2B, CIT, MGAT3, KIFC2, ELAVL2, MYRIP, PCM1, ALMS1, TEX55, ABCB4, MYL6, RAP2C, PRKCA, TPI1, DNASE1L1, LAD1, ZNF708, C6orf58, CEBPZ, AFDN, RYR2, FRMD6, GRM2, PISD, KRT85, GSTT1, LYZL4, SRGAP1, FAM178B, TCERG1L, COL8A2, GPRIN3, SPOCD1, ACTL8, ITPRIP, FAT1, ARHGEF10L, NFIA, FAM186B, GPR25, DNAH9, LIN9, CDH11, MUCL3, KIAA1210, TTI1, CCDC17, FFAR1, CCDC146, PASD1, ASXL2, FYTTD1, MECP2, RNF133, MICAL3, LPIN2, DBNDD1, NF2, F13B, USP8, EEA1, SLC38A11, PGK2, INTS6, OLIG2, TNKS, OLFML2B, SLC45A1, FBXO25, ELL2, MAPK7, GOLM1, CCDC85A, ATP8B2, TTN, PCED1B, AOAH, ST8SIA2, SPTBN1, PAK2, ZFP62, SACK1B, ZNRF4, ANKRD31, DYNC1H1, HTR3A, CWC27, SUGP2, GEMIN7, ATP7B, ANKRD33, CHRNA3, HYAL2, ITGA2B, PGAP6, SPHKAP, B4GAT1, LRRC40, PER1, BCO2, EXOC6, FRZB, ATP2B2, ARHGAP35, KHDC4, HCAR1, SYNGR3, MYH14, THAP11, HYAL1, CIMAP2, EFCAB13, TIAM1, TENM3, MEMO1, PAPPA, ZNF749, PARP9, ANXA7, PRSS54, IGDCC4, CCL18, MCM8, ERCC4, RTN1, UTP15, BAIAP2L2, SOX17, HDAC7, SF3B2, TRPM1, BLTP1, NOX5, RBM6, CHD8, CYP1B1, ITGA5, PROX1, SRC, ZNF395, EP400, SIRT6, APC, SLC8A3, ARSD, HPS5, APBB1IP, CCDC138, HEPHL1, OR5T2, MELK, DARS2, ADAT1, TNFAIP8, NIN, TMEM67, HAGH, ITPR2, PMS1, LRRC45, NDUFV3, OGT, KCNH1, IKBKE, VSIR, ARRB2, ZBED4, KIF4B, CSK, APOO, PGBD1, OR52B6, WDFY3, KBTBD8, OR10G9, TBL1X, CCNL1, ZNF148, AGBL5, NEK10, GRIA3, TMPRSS6, BBS10, SLC25A24, MAB21L4, MUC21, ARMCX4, PWWP2A, TMEM132A, CLEC4F, PCNX2, CACNA2D1, MBNL2, TBCD, APOB, MED13L, EDA2R, LARGE1, ZZZ3, PPP1R14B, MYO1F, WDR44, IRF7, BMP2K, SYT9, KLHL1, DHDH, ZNF280D, CPSF7, SLC67A2, FCER1A, TGM5, ADD3, HROB, SLC22A1, PPP1R3A, DTD2, DIDO1, ZFAT, CFAP298, ANKRD26, ANKMY1, NACAD, TUBGCP3, ERG, SUPT6H, PALM3, KLF4, GABRG2, ING5, LRPPRC, GALM, CDC42EP5, TEKTIP1, HTR2C, RTL3, FAABTP, ZC3H12A, ACTL7A, TPR, PGM3, RBFOX3, NYNRIN, TMEM131, NHS, ENPP3, BRMS1L, COMMD5, LAMC1, PROCR, DISP3, CIMIP2B, VPS33B, SFI1, HMGCR, EGR4, STARD9, SMARCB1, KRTAP21-3, DDN, B3GALNT1, ZNF816, FRMPD2, PLOD3, NR5A1, CHD3, FAM222A, OR5H2, MED12, PCDH15, CACNA1A, CCDC22, SBNO1, PCDHA1, PIEZO1, HEXD, CDHR2, ENC1, RYBP, HOGA1, HTT, STEEP1, TNS4, SLC38A9, IFRD2, DENND2B, OR5H1, FMNL2, TENT5B, ACSS1, VPS54, POLR2A, CTNNA2, PRDM1, CNTROB, KRT2, HOMER2, LRTM3, CRYBG3, DENND5A, PCP4, CRACDL, MTFR1, RNF17, RPAP1, GIMAP6, TLN2, CCR5, RBP1, PKHD1L1, SOS2, A1CF, OSBPL7, ANKRD11, EPB41L4A, SCML1, DNAAF10, SLC25A18, MUC6, MCHR2, SYCP2, PIK3CA, KLC2, VWDE, MYO3B, FREM2, PEAK1, SFPQ, AGAP2, TRIM24, GGPS1, ITGB5, AAAS, CHLSN, MSH3, HLA-DQB2, OR2T6, GLIPR1L2, BTBD10, SLC25A25, ADGRA2, KMT2D, ERBB4, RMND1, NCAM1, PELP1, RIN2, RPL19, MAML3, GGT6, INO80B, ALKBH4, ZNF211, RYR1, RAPGEF2, PARP8, TPRX1, DNAH1, ARHGAP22, CD34, ILDR1, ROS1, TMEM208, SERPINB8, TAS2R7, CCNJL, CSMD2, IGBP1, NUP160, CFH, BRSK1, ARSH, TRANK1, FIGNL1, XIRP1, UPF1, SORL1, XYLT2, BRCA1, CHEK1, PTCH2, TFCP2L1, GLYAT, TTLL12, CENPE, BCAR1, CSMD3, B4GALT3, MMP28, SLC45A2, RBM47, TMCO4, ATP10B, OR2M5, RNF145, TECPR2, SUCO, KIF1B, TMED6, SYT16, ANKLE1, NDST4, ZFHX3, NASP, LIG4, SAXO1, TRAF7, SLC8A2, SPTBN5, C1orf198, BIRC3, SPTA1, KCNT2, LEF1, ARID1B, SERINC3, ODF1, DYNC2I1, ZNF229, FNDC1, MFRP, MAGEC1, SPATA6, ZSCAN18, FLYWCH1, FRMPD4, VIL1, SORBS2, BRWD3, MEGF10, DSPP, SLBP, MPG, FBXW2, BCHE, KRTAP13-1, CEP164, PLEKHG1, CAMKK2, ANKRD1, MYH10, MRPS30, ABCD4, GALT, PTCHD1, ERICH6, AOC3, PCDHA12, CPAMD8, OR5L1, CELSR3, SYNE2, PF4, SEMA3C, CHAF1A, COL7A1, ACE2, OLFML2A, PARP11, HADHA, FMN2, ADAMTS18, THAP10, TRARG1, GRIK2, SLC6A9, OR2T4, FSCB, LARS2, KIF20B, TSSC4, PDE11A, ENDOV, USP28, GCN1, SFT2D3, TLNRD1, PDE2A, POLG, CLTCL1, TKT, PSME4, MBD3L3, PCDHGA3, CACNA2D4, UBXN11, REM1, PYGO2, TRIM65, GBP5, RELT, PPP2R1B, RNF213, DSG2, DOCK10, RBFA, SGO1, CABP2, AMER1, HAUS5, EPOP, CAMKV, RSPH3, MDGA1, WDCP, BMAL2, NT5DC1, TMF1, TMEM190, CUBN, NFE2L1, FXR2, PDCD10, RIMS1, SPEM2, DAZAP1, CYP2C8, CSNK1A1L, SCO1, GADD45GIP1, ZNF429, LRR1, SRCAP, COX18, DDIT3, PCDHA3, FHIP1B, SV2C, ABCA13, LOXHD1, GHDC, WTAP, COL24A1, KHDC1L, TKFC, TRHR, LLGL2, KDM3A, ABCA1, TSPAN18, DGKZ, PIGU, CDC34, DMXL2, ITGA11, GCNT2, ANKS4B, GANC, TMEM132D, MAGI1, OR11H6, NOC3L, AFG2B, MYO16, SETD1A, MED27, STOX2, ADAM23, ENAM, KRTAP1-3, TMEM59, SNX16, ATXN1, NTRK3, LILRB4, COMMD2, AUTS2, GMPS, KMT5C, YY1, CDH2, CASKIN2, CASQ2, SLC1A2, SNTG1, TMX2, MTSS1, FGFRL1, SYN2, TCEANC2, NCBP3, PLAG1, POU6F2, USP2, TRPM3, PTPN23, DVL2, GBX1, VOPP1, SLC22A14, STAB1, ORC1, MAP3K15, MYH6, AARS2, SLC12A2, CAMK2D, SPTY2D1, SPRY4, MAPK8IP3, MYLK, HDGFL1, LYST, SEMA4G, CLASP2, ICAM1, GHR, TMEM171, ESRRB, R3HCC1L, NOTCH1, SLC4A1, GNS, BCAM, KDM4A, GFM1, TRPV3, CDON, SMO, SP110, MGAM, GUCY1A2, ARHGEF1, COL4A6, DLGAP5, ZNF17, SUGCT, MED15, NUP214, ADRA2C, ARMH3, ZFP36L2, EGFLAM, PIWIL3, EPHB2, TOR1A, PSMD3, NSMAF, ANK1, AHNAK, MXI1, PCSK5, SLF1, PUM1, FER1L6, NALF1, ATP11A, ABCA6, CFAP251, ABCC5, TARBP1, ENTPD2, PKHD1, SPATA2, ADGRG6, ADAM12, HLA-DQB1, RPIA, SLC2A1, SYNDIG1L, DNAH12, PANK2, MRPL54, RPS6KA2, TTYH1, TESC, REXO1, GPR75, PTGR1, MUC16, BST1, COL25A1, SNX1, MTCL2, IFIH1, VTI1A, SMPD2, NTN4, CLUH, EMP2, SLC6A5, ERCC8, ARHGEF17, KDM6B, NLRC4, BDKRB2, MYOM2, UBTF, TAF1L, GPX1, CDKL5, ELP4, NXPH1, ZNF536, PROM2, TERF2, SLX4IP, P2RY1, EFCAB6, AGBL3, SNX11, MAGEL2, MEF2D, PCDHA10, GPR61, RCAN2, TRIO, SGO2, THOC2, TC2N, UBR4, ANKRD23, TTC13, PHLDB2, ERCC2, MAOB, OR11L1, RHBDF2, DACH1, KRTAP4-3, ETV5, FRMPD3, TOPBP1, SUPT16H, RASSF1, APOBR, FGL2, DSC3, CRNN, CSNK1D, SHC2, DAAM1, YBX1, HID1, HK3, ITK, KIAA0232, HSP90AA1, SLC25A19, CFAP43, CFAP46, PLSCR2, UBN2, ITGAD, CUL2, TM6SF2, USP33, RIPK2, CAPN11, ALG6, RPL38, SAXO4, DNMT3A, SLC7A11, TENM1, AKT3, ASGR2, MMACHC, COA5, GSN, PIK3R1, NRXN1, TFIP11, SFMBT2, AWAT2, PINK1, PTPRC, COX10, SYNJ2, EEF2, OR6K2, KIF21A, COL6A5, PLCB2, CAMTA2, MPND, TRIP12, CORIN, CFAP47, LINGO3, ITGB4, TNFSF18, ZNF510, CLEC4M, MRC2, VAV1, ASNSD1, CYBA, ITIH6, MATN3, KIDINS220, RSPH6A, CAPN7, AMOTL1, DOP1B, PAMR1, APOE, PLA2G1B, SMARCD1, TOPORS, EPHB6, NUGGC, MCC, WDR47, TRDN, DERL1, NEB, DNAH11, RBP3, KIF26B, DYNC2H1, PCDHA11, OR4S1, HSD3B7, ZNF883, AKT1, PPARGC1B, PRKD1, DNTT, TACC2, FZD8, DLEC1, RPS11, RGL3, ENOSF1, TOGARAM2, ALG13, TRIM71, EDA, MKNK2, SLITRK4, ARHGAP10, CACNA1C, TLR7, SPINK5, ZC3H12C, RPGRIP1, GABRE, TULP4, RAET1E, FAM133A, CPA6, CDH10, MX2, PLCH2, MUC2, ZNF469, TRIM58, ELOVL3, AREL1, FAN1, FAHD1, EXOSC4, ADAMTS1, PFKFB1, PEAR1, ZNF141, H2BW2, PKDREJ, NAA15, SLC12A5, ZFP90, GAB1, OPCML, ACACB, VLDLR, TOPAZ1, OR4F15, RASSF8, DGKG, RALGAPA2, BCLAF3, SNAPC4, ZNF292, SETD2, TFE3, ECD, PGBD4, TCL1B, PTH2, ATN1, COL22A1, PLA2G4E, ZNF287

Column: ncomms14433-s3.xlsx-Table_S2F-Unnamed_1
Genes (9): SMO, TRAF7, NF2, SMARCB1, POLR2A, AKT1, KLF4, PIK3CA, PIK3R1
